Source: Rummagene, which extracts columns of genes from supplementary tables. Genes are given as human symbols even where the study used another organism, and not in the table's order.

Genes (39): ABLIM1, ACAA2, ADGRE1, ANXA5, BMS1, CAVIN2, CD180, CHI3L1, CIITA, CNTNAP3, CST2, CYP4F3, GNLY, GPR15, H2AC13, H3C15, KRTAP10-1, MAP4K2, MMD, MME, MS4A14, NT5M, OR2A1, PANX2, PF4, PVRIG, RASA4B, RFLNB, SERPINB9, SMG5, SP140, SRGAP2, ST6GALNAC2, TMEM120A, TMEM156, TRAF5, UBE2O, USP10, ZNF493
Column: 41398_2025_3309_MOESM1_ESM.docx-0-Gene_symbol

Genes (67): ABCD2, ADAM28, ADAMTS10, ADGRE1, AIM2, CAT, CAVIN2, CCL5, CCR1, CD226, CD3D, CD7, CD8A, CD96, CLEC4C, CST7, CTSW, DNAAF11, FCRL1, FGD2, GBP6, GNAZ, GP1BB, GPR174, GZMK, H1-4, H2AC13, HEATR5A, HK3, ITM2A, KCNA3, KIF2A, KIR2DS2, KLRC2, KLRC4-KLRK1, KREMEN1, KYNU, LIMS1, MFN2, MLKL, MMD, MS4A14, NEDD9, OR52K2, PF4, PF4V1, PLAGL1, PLCXD1, PPBP, PRF1, PTPRCAP, PYHIN1, RAB27B, RASA4B, SCIMP, SH3BGRL2, SHTN1, SIPA1L2, SIRPB2, TAS2R46, TBC1D9, THEMIS, TMEM176A, TRIB2, UBE2M, ZNF14, ZNF493
Column: 41398_2025_3309_MOESM2_ESM.docx-0-Gene_symbol

Genes (120): ABLIM1, ABRACL, ABTB1, ADGRG1, ADGRG3, AP5B1, APOBEC3A_B, ARG1, ARL11, ASF1A, BMX, BPI, C5AR2, CA4, CBLB, CCL5, CCR7, CD2, CD28, CD3D, CD3E, CD3G, CD40LG, CD7, CD96, CD99, CEACAM3, CHI3L1, CLEC4C, CLEC4D, CLEC4E, CNTNAP3, CNTNAP3B, CPEB2, CRAT, CTSW, CYP4F3, DAPK2, DCDC1, DNAAF11, DPEP2, DSC2, ELL, EOMES, EPHB1, ERAP2, FCMR, FCRL6, FGFBP2, FOS, GNLY, GPR141, GPR15, GPR171, GPR174, GPR183, GRAMD1C, GZMA, GZMH, HAL, HCST, HEBP1, HK3, HLA-DQA1, HLA-DQA2, HP, HSH2D, HSPA6, IKZF3, IL18RAP, IL7R, ILF3, ITGB7, ITM2A, KLRC3, KLRC4-KLRK1, KLRD1, KREMEN1, LCN2, LILRA2, LILRA6, LMAN1, LTB4R, MAL, MAP2K6, MYBL1, NATD1, NKG7, NLRP12, ORAI2, PADI4, PFKFB4, PGGHG, PRF1, PTPRCAP, PYHIN1, RCAN3, ROPN1L, RUBCNL, RUNX3, SAP25, SIRPB2, SKAP1, SLAMF6, SLAMF7, SNX18, SPRR2F, ST6GALNAC2, SYT11, TDP2, THEMIS, TMCC3, TMEM156, TMEM71, TOX, TRAT1, TRIB2, TRIM39-RPP21, ZNF117, ZNF253
Column: 41398_2025_3309_MOESM3_ESM.docx-0-Gene_symbol

Paper: PMC11954871
